Paper: PMC5371730
Gene lists read by software from the paper's tables and supplementary files (Rummagene). Names were converted to human gene symbols, whatever the organism studied; row order is not kept.

Column: MSB-13-918-s007.xlsx-Approach_A_-_FLAG_IP-Bait_Name
Caption: to confirm a total of 13 (65%) of tested interactions (Figs 4A and EV4, **Table EV6**)  Table EV6  Click here for additional data file
Genes (9): ADRB2, AGTR1, C5AR2, GPR37, HRH1, OPRL1, OXTR, PTAFR, TSHR

Column: MSB-13-918-s007.xlsx-Approach_A_-_FLAG_IP-Prey_Name
Caption: to confirm a total of 13 (65%) of tested interactions (Figs 4A and EV4, **Table EV6**)  Table EV6  Click here for additional data file
Genes (51): ACTB, ADORA1, ARLN, ATP1B1, ATP6V0A1, BSG, BTBD1, CALM1, CBFB, CD151, CERS6, CNBP, CPLX1, DDX11, DHRS7, DNAJC14, DNAJC30, DNAJC8, ERCC1, FDPS, GBP5, GJA4, GJB6, MAT2B, MBP, MC2R, MFSD2A, MID1IP1, MLF2, MRPL51, NELFA, NGRN, OAZ1, PLLP, PRODH, RHBDD2, SIRT2, SLC25A11, SLC31A2, SLC3A2, SYNGR2, SYT1, TCTN2, THOC5, TMEM120A, TMEM161A, TSPAN17, VAC14, YIF1A, YIF1B, YIPF3

Column: MSB-13-918-s007.xlsx-Approach_B_-_Native_IP-Bait_Name
Caption: to confirm a total of 13 (65%) of tested interactions (Figs 4A and EV4, **Table EV6**)  Table EV6  Click here for additional data file
Genes (5): ADRB2, F2RL1, GPR37, HNRNPK, PRNP

Column: MSB-13-918-s007.xlsx-Approach_B_-_Native_IP-Prey_Name
Caption: to confirm a total of 13 (65%) of tested interactions (Figs 4A and EV4, **Table EV6**)  Table EV6  Click here for additional data file
Genes (12): ADRB2, ATP2A2, BSG, F2RL1, FA2H, FZD7, GABBR1, GPR17, HSPA1B, MGLL, TTYH1, WFS1

Column: MSB-13-918-s003.xlsx-MYTH_tested-Symbol1
Caption: partners, we used MYTH to test a subset of 50 previously identified GPCR PPIs (**Table EV2**)  Table EV2  Click here for additional data file
Genes (21): ADRB1, ADRB2, AGTR1, BDKRB2, CALR, CHRM2, CNP, GNAI2, GNAI3, GNB5, HTR2C, IL1B, JAK2, MC2R, MTNR1A, MTNR1B, NHERF1, OPRM1, P2RY1, PPM1G, PTH1R

Column: MSB-13-918-s003.xlsx-MYTH_tested-Symbol2
Caption: partners, we used MYTH to test a subset of 50 previously identified GPCR PPIs (**Table EV2**)  Table EV2  Click here for additional data file
Genes (38): ADRB2, AGTR1, AKAP5, ARRB1, ARRB2, CAV3, CHRM2, CNBP, CSK, CUL2, ERG, GNA11, GNAI1, GNAS, GNB1, GNB2, GRB2, GRK6, ITM2C, KCNJ5, KCNJ6, LIN7C, MRAP, MRAP2, MTNR1A, MTNR1B, NHERF2, OPRK1, PDIA6, PPP3CA, PRKAR2A, PTAFR, PTH1R, RAP1A, RTP4, TMEM33, USP33, VPS35

Column: MSB-13-918-s002.docx-0-Bait_name
Caption: and retinoic acid‐induced gene 2 protein, and 2 Class F receptors (smoothened and Frizzled7; **Table EV1**)  Table EV1  Click here for additional data file
Genes (48): ACKR5, ADORA2A, ADRA1A, ADRB2, AGTR1, APLNR, BDKRB1, BDKRB2, C5AR2, CCR1, CCR2, CCR4, CCR5, CCR6, CCR8, CCR9, CHRM2, CHRM3, CHRM4, CHRM5, CYSLTR2, DRD2, F2RL1, FZD7, GNRHR, GPR35, GPR37, GPRC5B, HRH1, HTR2B, HTR2C, HTR4, HTR6, LPAR1, LTB4R2, MC4R, NPSR1, OPRL1, OPRM1, OXTR, PTAFR, PTGER4, RXFP3, RXFP4, SMO, TAAR1, TSHR, VIPR2

Column: MSB-13-918-s004.xlsx-Results-Bait_Symbol
Caption: comprising 987 unique interactions between 686 proteins, including 299 membrane proteins (Fig 3 and **Table EV3**)  Table EV3  Click here for additional data file
Genes (40): ACKR5, ADORA2A, ADRA1A, ADRB2, AGTR1, APLNR, BDKRB1, BDKRB2, C5AR2, CCR1, CCR2, CCR4, CCR5, CCR6, CCR8, CCR9, CYSLTR2, F2RL1, GNRHR, GPR35, GPR37, GPRC5B, HRH1, HTR2B, HTR4, HTR6, LTB4R2, MC4R, NPSR1, OPRL1, OPRM1, OXTR, PTAFR, PTGER4, RXFP3, RXFP4, SMO, TAAR1, TSHR, VIPR2
